Source: Rummagene, which extracts columns of genes from supplementary tables. Genes are given as human symbols even where the study used another organism, and not in the table's order.

Genes (984): AADAC ABCB1 ABCC1 ABCC4 ABCF2 ABHD3 ACAD10 ACADM ACADS ACAN ACER2 ACTA2 ACTB ACTC1 ACTG1 ACTR1A ACVR2B ADGRV1 ADH5 ADH7 ADK ADRM1 AFG3L2 AHCY AIFM3 AK1 AK2 AK5 AK7 AKAP9 AKNA AKR1B1 AKTIP ALDOA ALDOC ALG8 ALMS1 AMMECR1L ANK1 ANK2 ANK3 ANKMY2 ANKRD17 ANKRD23 ANKRD26 ANKRD28 ANKRD44 ANKS1A ANKS1B ANO8 ANP32B ANXA2 ANXA4 ANXA5 ANXA7 APAF1 ARF1 ARF4 ARFIP1 ARHGEF11 ARL13B ARL2 ARL3 ARL6 ARPC1A ARRB1 ARRB2 ASAP1 ASCC1 ATP10D ATP2B2 ATP2B3 ATP2B4 ATP5F1B ATP6V0D1 ATP6V1B2 ATP6V1E1 ATP6V1G2 AURKA BBS1 BBS10 BBS12 BBS2 BBS4 BBS5 BBS7 BBS9 BCS1L BEST1 BFAR BICC1 BLOC1S2 BMP6 BOP1 BRPF1 BTF3L4 BZW1 C11orf16 C1GALT1 C2CD3 CA7 CACNB4 CAMK1 CAMK1D CAMK2A CAMK2D CAMKK1 CAPN1 CAPN15 CAPN3 CAPN5 CAPS CAPSL CAT CBY1 CC2D2A CC2D2B CCDC15 CCDC28B CCDC39 CCDC40 CCDC42 CCDC61 CCDC63 CCDC74B CCT2 CCT3 CCT4 CCT5 CCT6A CCT7 CCT8 CDC14A CDC14B CDC37 CDH23 CDK3 CDK5 CDK5RAP2 CDK7 CDKL1 CDKL5 CEMIP2 CENPE CEP120 CEP135 CEP152 CEP164 CEP170 CEP192 CEP250 CEP290 CEP295 CEP350 CEP43 CEP57 CEP63 CEP68 CEP70 CEP72 CEP76 CEP78 CEP97 CERS1 CETN1 CETN2 CETN3 CFAP100 CFAP157 CFAP161 CFAP184 CFAP20 CFAP206 CFAP251 CFAP263 CFAP298 CFAP299 CFAP410 CFAP44 CFAP45 CFAP47 CFAP52 CFAP57 CFAP58 CFAP61 CFAP65 CFAP69 CFAP70 CFAP97 CFC1 CHIT1 CHMP4B CHRNA6 CHRNA7 CHRNA9 CILK1 CIRBP CKAP5 CLASP1 CLCN2 CLCN4 CLIC1 CLIP1 CLPB CLPX CMPK1 CNGB1 CNTN3 CNTROB COL4A1 COL5A3 COL9A3 COPB1 CPA4 CPAP CRB1 CRB2 CRB3 CRELD1 CRISP3 CRISPLD1 CROCC CSNK1A1 CSNK1D CSNK1E CSNK2A1 CTR9 CUBN CUL2 CUTC CUX1 CYB5D1 CYP2C18 CYP4A11 CYP4V2 CYRIA CYS1 DAB2IP DARS1 DARS2 DBT DCHS1 DCTN1 DCTN2 DCTN3 DCTN4 DCTN5 DCTN6 DDB1 DDR2 DDX17 DDX5 DEGS1 DLAT DNAAF11 DNAAF3 DNAH1 DNAH10 DNAH11 DNAH12 DNAH14 DNAH17 DNAH2 DNAH3 DNAH5 DNAH6 DNAH7 DNAH8 DNAH9 DNAI1 DNAI2 DNAI3 DNAI4 DNAJA4 DNAJB1 DNAJB13 DNAJB14 DNAJB4 DNAJB5 DNAJB6 DNAL1 DNAL4 DNALI1 DNHD1 DNM1L DOP1A DPH1 DPH6 DPY30 DRC11 DRC2 DRC3 DRC4 DRC5 DRC7 DRC9 DSP DSPP DST DUS1L DXO DYNC1H1 DYNC1I1 DYNC1I2 DYNC1LI1 DYNC1LI2 DYNC2H1 DYNC2I1 DYNC2I2 DYNC2LI1 DYNLL1 DYNLL2 DYNLRB1 DYNLRB2 DYNLT1 DYNLT2 DYNLT2B DYNLT3 DYNLT4 DYNLT5 E2F4 EDC4 EDF1 EEA1 EEF1A1 EEF1A2 EEF2 EFCAB6 EFHC1 EFHC2 EIF3I EIF3L EIF4A2 EIF5A EIF6 ELAVL4 ELMOD3 ELOVL3 ELP1 EML3 EML5 ENO2 ENPP3 ERCC6 ERCC6L ERI1 ERMP1 ESRRA ETV5 EVC EXOC5 EZR F2RL2 FAAH2 FABP3 FAIM2 FARSA FAT4 FBF1 FBL FBXO11 FBXW7 FCF1 FER FEZ1 FIBCD1 FKBP1A FMO5 FOXG1 FOXJ1 FUT6 FUZ FYCO1 GABRB1 GALNT1 GAPDH GAPDHS GART GAS1 GCC2 GCLC GCNT4 GDI1 GDI2 GGT1 GHR GJA1 GLI2 GLIS2 GLIS3 GLRA3 GLRX2 GMDS GMPPB GNAI2 GNAT2 GOLGA3 GOLGA4 GOLGB1 GPAM GPC6 GPD1 GPSM1 GPX4 GSK3A GSK3B GSTA1 GSTP1 GSTT1 GTPBP4 GUCY2D GUK1 H2AC20 H2BC13 H4C16 HADH HAND1 HAND2 HAVCR1 HCRTR2 HERC2 HERC3 HERC4 HGS HHIP HIP1 HIVEP1 HMX2 HNF4A HNF4G HOMER1 HSF1 HSP90AA1 HSPA13 HSPA1A HSPA1L HSPA4 HSPA4L HSPA5 HSPA8 HSPA9 HSPB1 HSPD1 HSPE1 HTR1B HTR2C HTR6 HUWE1 HYDIN IFT122 IFT140 IFT172 IFT20 IFT22 IFT25 IFT38 IFT52 IFT54 IFT56 IFT57 IFT70A IFT74 IFT80 IFT81 IFT88 IGFALS INCENP INPP4A INPP5E INTU INVS IPMK IQCB1 IQCE IQCH IQUB JADE3 KATNB1 KCNC1 KCNK2 KIAA0586 KIF12 KIF13A KIF14 KIF17 KIF21B KIF27 KIF2A KIF3A KIF3B KIF3C KIF7 KIF9 KIFAP3 KIFC3 KLC1 KLC2 KMT5B KPNA3 KPNA5 KPNA7 KPNB1 KRI1 LAMA5 LBR LCA5 LEFTY1 LEFTY2 LGALS3 LGALS4 LGALS7 LITAF LOXHD1 LRGUK LRRC15 LRRC23 LRRC45 LRRC57 LRRC59 LRRC7 LRRC74A LRRCC1 LRTOMT LZTFL1 LZTS1 MAK MAP2K2 MAP2K7 MAP3K11 MAPK14 MAPK15 MAPK7 MAPKAPK2 MAPRE1 MAPRE2 MAPRE3 MAT2A MCHR1 MDH1 MDH2 MEGF8 MEP1B METAP2 MGAT1 MGRN1 MIB1 MID1IP1 MKS1 MLEC MLF1 MMAB MNS1 MOGAT2 MORN3 MORN5 MRC1 MSRB2 MSRB3 MTERF3 MTHFD1 MUC2 MUC5AC MYCBP MYH1 MYH10 MYH11 MYH13 MYH6 MYH7 MYH9 MYL1 MYO1D MYO1G MYO7A MYT1 NACA NAPB NAPG NARS2 NAT10 NAT14 NBEAL1 NCAPD2 NDE1 NEDD1 NEDD9 NEFH NEK1 NEK2 NEK4 NEK5 NEK7 NEK8 NEXN NIN NKX2-5 NLE1 NLGN1 NLRC3 NME1 NME2 NME5 NME7 NME8 NME9 NODAL NOS1AP NOTO NPHP1 NPHP3 NPHP4 NSUN2 NT5E NUDC NUMA1 NUP155 NUTF2 NXN NXNL2 ODAD1 ODAD2 ODAD4 ODF2 OFD1 OLA1 OTUD6B PACRG PAFAH1B1 PAQR8 PARD3 PARD6A PARD6B PARVB PBX4 PCBP4 PCDH15 PCID2 PCM1 PCNT PCSK5 PDE11A PDE1A PDE4DIP PDGFRA PDHB PDIA3 PDSS1 PEDS1 PFAS PFDN2 PGC PGK1 PGM1 PHB1 PHB2 PHYHIP PI4K2B PIBF1 PIPOX PITX2 PKD1 PKD1L1 PKD1L2 PKD2 PKD2L1 PKHD1 PKHD1L1 PKLR PKMYT1 PLCE1 PLCG1 PLEKHA8 PLK1 PLK4 PLPBP PLSCR1 PMM1 PNKP POGLUT2 POLE4 POLH POLR2A POMT2 PPIA PPIE PPIF PPIL2 PPIL6 PPM1B PPM1E PPM1F PPM1G PPM1K PPP1CA PPP1CB PPP1CC PPP1R7 PPP2CB PPP2R1A PPP3CA PPP3CB PPP4C PPP4R4 PRDX1 PRDX2 PRDX4 PRDX5 PRG4 PRKACA PRKACB PRKAR1B PRKAR2A PRKAR2B PRKCI PRKCZ PRKG2 PRPF38B PRPF4 PRPS1L1 PRPS2 PSMD2 PTCHD3 PTPDC1 PTPRF PTRH2 PUS7 QDPR RAB10 RAB11A RAB11B RAB11FIP3 RAB11FIP4 RAB17 RAB18 RAB1A RAB1B RAB21 RAB23 RAB2A RAB2B RAB3IP RAB5C RAB7A RAB8A RAB8B RABEP1 RAC1 RACK1 RAD54L RAN RANBP1 RARB RARS1 RBM5 RBM8A RBSN RCSD1 RFX1 RFX2 RFX3 RGS8 RIBC1 RIBC2 RNGTT ROCK2 ROPN1L RORA RP1 RP1L1 RP2 RPGR RPGRIP1 RPGRIP1L RPH3A RPS6KA4 RPS6KA5 RRH RRN3 RSPH1 RSPH10B2 RSPH14 RSPH3 RTKN2 RTTN RUVBL2 RXRA RXRB RYBP RYR2 S100A11 SASS6 SAXO6 SCLT1 SCN2A SCNN1G SCRIB SDCCAG8 SDR16C5 SEC13 SEC14L2 SEC16A SEC24C SEC62 SENP8 SERPINB1 SERPINB3 SERPINI2 SESN1 SETD2 SF3A2 SFI1 SH3BP5 SHMT2 SHOC2 SIX1 SKP1 SLC17A5 SLC19A3 SLC20A1 SLC22A3 SLC22A4 SLC25A3 SLC2A1 SLC30A6 SLC35B2 SLC49A3 SLC4A11 SLC8B1 SLC9A8 SLK SLU7 SMAD2 SMARCB1 SMC1A SMC1B SMC3 SNAPC3 SNRNP40 SNX1 SNX2 SOD1 SOX2 SPA17 SPAG16 SPAG17 SPAG6 SPATA4 SPEF1 SPEF2 SPTLC1 SQOR SREBF2 SRF SRI SRM SSNA1 SSTR3 ST13 STAM STEAP3 STIP1 STK10 STOM STOML2 STX1B STYXL1 SUGT1 SUMO1 SYDE1 SYNJ1 SYT7 TAF5L TAF9 TARS1 TBC1D31 TBC1D7 TBCB TBR1 TBX2 TCHH TCP1 TEAD3 TEK TEKT2 TEKT3 TEKT5 TFAP2D TFDP1 TGIF1 TIE1 TLK2 TM9SF3 TMBIM1 TMBIM6 TMEM138 TMEM33 TMEM67 TNNC1 TNPO3 TPPP2 TPPP3 TRAF4 TRAP1 TRAPPC5 TRIM2 TRIM32 TRIP11 TRIT1 TRPV1 TRPV4 TRPV5 TRPV6 TSHR TTBK1 TTC21B TTC29 TTC3 TTC8 TTLL1 TTLL3 TTLL9 TUB TUBA1A TUBA1B TUBA4A TUBB TUBB2B TUBD1 TUBE1 TUBG1 TUBG2 TUBGCP2 TUBGCP3 TUBGCP4 TUBGCP5 TUBGCP6 TULP1 TULP2 TULP3 TULP4 TXN TXNDC9 TYMS UBA1 UBA6 UBC UBE2G1 UBE2I UBE2K UBE2L3 UBE2N UBL5 UBQLN1 UGDH UGT3A2 UNC119 UNC5C UPF3B USH1C USH1G USH2A USP34 UXS1 VANGL2 VCP VDR VPS41 WDR19 WDR35 WDR5 WDR5B WDR90 WHRN WWTR1 XYLB YOD1 YWHAE YWHAG YWHAQ YWHAZ ZCCHC9 ZDHHC2 ZFP36L1 ZFP36L2
Column: pgen.1005821.s010.xlsx-TableS1_Ciliome_List-HGNC_name
Caption: no-CD [5]. The sequencing analysis was focused on ~900 cilia related or ciliome genes (**S1 Table**)  Ciliome gene list.Table provides HGNC gene symbols and Refseq IDs for genes used for the targeted exome sequencing analysis described in Fig 1A.(XLSX)  Click here for additional data file

Paper: PMC4769270
